Paper: PMC7212324
Source: Rummagene, which extracts columns of genes from supplementary tables. Genes are given as human symbols even where the study used another organism, and not in the table's order.

Column: IJCB2020-2938258.nxml--Biomarker
Caption: The mean concentration of each biomarker in the CM under analysis is shown in **Table 4**  Mean normalized concentration of each biomarker in the CM of OM-MSCs (mean ± SEM)IL-4IL-2IL-6IFN-γIL-18MCP-1TNF-αVEGF
Genes (6): CCL2 IL18 IL2 IL4 IL6 VEGFA
